Paper: PMC5041531
Source: Rummagene, which extracts columns of genes from supplementary tables. Genes are given as human symbols even where the study used another organism, and not in the table's order.

Column: 13045_2016_Article_334.nxml--Glycogene_targets
Caption: epigenetic mechanisms on glycogenes (e.g., DNA methylation, histone modifications, and non-coding RNAs [110–117]) (Table **2**)  Identified glycogene/miRNA interactions in human diseasesGALNT1, GALNT7GALNT7GALNT10, FUT8B4GALT3C1GALT1FUT4FUT8ERManI
Genes (6): B4GALT3 C1GALT1 FUT4 FUT8 GALNT7 MAN1B1
